Paper: PMC5548386
Source: Rummagene, which extracts columns of genes from supplementary tables. Genes are given as human symbols even where the study used another organism, and not in the table's order.

Column: v1.xml-Table_1-Clone
Genes (9): ZMPSTE24, NF1, BABAM2, MELTF, ZNF706, TMEM200A, SLFN5, CDH23, VGLL1
